Paper: PMC5626803
Gene lists read by software from the paper's tables and supplementary files (Rummagene). Names were converted to human gene symbols, whatever the organism studied; row order is not kept.

Column: mmc6.xlsx-Sheet1-TABLE_S5
Caption: were used as signature gene sets for GSEA analysis of the in vivo datasets (**Table S5**)  Table S5. Transcriptional Signatures of Rat Schwann Cells Treated with TGFβ In Vitro, Related to Figure 3
Genes (132): ACTN4, ADAMTS6, ADRA1D, AJAP1, ANKRD1, ATP1B1, AVPR1A, BNC2, BSN, CABLES1, CCDC102A, CCL7, CCN1, CCN2, CDH3, CHST11, CHST8, CLDN4, CNN2, CREB3L1, CRISPLD2, CRLF1, CUBN, CXCR4, DDAH1, DHRS2, DKK2, DLC1, DLX1, DLX2, DUSP6, EGR3, EPHA2, ERCC1, FAM43A, FHL2, FOSL1, FSTL3, FZD1, GALNT10, GCNT2, GJA3, HBEGF, HES1, ID1, IER3, IL11, IL21R, IL31RA, ITGA11, JARID2, JUNB, JUND, KCNE1, KIT, KLF4, KLHL26, LEF1, LIF, LRIG3, MALT1, MAML2, MAPKAPK3, MICAL2, MSC, MYH9, MYRIP, NAB2, NEDD9, NFATC2, NKD1, NKD2, NUAK1, NUAK2, PALLD, PALM2AKAP2, PCDH18, PCOLCE2, PDE7B, PDGFB, PDGFRA, PDGFRB, PDLIM5, PGPEP1, PKP1, PLAU, PLAUR, PLPBP, POLR1G, PPP1R13L, PRRX1, RAI14, RFLNB, RFTN1, RGS14, RHOB, RSPO1, RTN4R, SDC3, SEMA7A, SERPINE1, SH3BP4, SIPA1L3, SKIL, SLC16A3, SLC39A13, SLC39A14, SLC6A6, SLIT3, SMAD7, SNAI1, SP7, SPSB1, SRF, TAGLN, TCOF1, TGFB1I1, TGM2, THBS1, TIAM1, TNFRSF12A, TNS1, TPST2, TRIM2, UNC5B, UPP1, VASN, VGLL3, WNT11, WNT9A, ZBTB7C, ZFP36L2

Column: mmc6.xlsx-Sheet1-Transcriptional_signatures_of_rat_Schwann_cells_treated_with_Tgfβ_in_vitro_related_to_Figure_3
Caption: were used as signature gene sets for GSEA analysis of the in vivo datasets (**Table S5**)  Table S5. Transcriptional Signatures of Rat Schwann Cells Treated with TGFβ In Vitro, Related to Figure 3
Genes (42): ABCD2, ACTR3B, ADAMTS9, AHRR, AMOT, AMPH, ARHGAP11A, ARTN, ASPA, CYFIP2, DHRS3, DNM3, FAAH, FILIP1, GPRC5B, HS3ST1, HSPA12A, LRRC17, MAF, MAP2, MAP6D1, NGFR, NPR3, NRIP2, NTNG1, NUDT4, ODAD2, PCDH17, PLPP1, PTCHD1, PYCARD, REEP1, RUNX2, RXRG, SAT1, SEMA4F, SETBP1, SGTB, SOX8, STAR, TLL2, TNIK
